Paper: PMC6882338
Gene lists read by software from the paper's tables and supplementary files (Rummagene). Names were converted to human gene symbols, whatever the organism studied; row order is not kept.

Column: 12957_2019_Article_1741.nxml--Mutations
Caption: depicted in Table 3, the details of the identified mutation are recorded in Table **4**  Mutational analysis of all study subjectsTP53CDKN2AHRASPIK3CASMARCB1KITBRAFSTK11ABL1c.1187A>G(His415Pro)EGFRRB1
Genes (11): ABL1 BRAF CDKN2A EGFR HRAS KIT PIK3CA RB1 SMARCB1 STK11 TP53
